Gene lists read by software from the paper's tables and supplementary files (Rummagene). Names were converted to human gene symbols, whatever the organism studied; row order is not kept.

Genes (1502): ABCB10, ABCC1, ABCD3, ABHD12, ABI2, ABL2, ACAD11, ACAD8, ACAP2, ACBD3, ACO1, ACOT13, ACTN2, ADAM23, ADAMTS17, ADAMTS18, ADAMTS9, ADAMTSL4, ADCY1, ADCY3, ADCY9, ADGRG2, ADORA2B, ADRA1D, ADRB1, ADSS2, AFAP1, AFAP1L2, AFF1, AFF4, AGBL3, AGPAT3, AGTPBP1, AIFM1, AIG1, AJAP1, AK4, AKAP1, AKAP17A, AKAP7, AKIRIN1, AKT1, ALDH5A1, ALG11, AMACR, AMFR, AMIGO2, ANAPC5, ANK1, ANKH, ANKIB1, ANKLE2, ANKRD10, ANKRD11, ANKRD13A, ANKRD16, ANKRD17, ANKRD28, ANKRD29, ANKRD37, ANKRD52, ANKRD9, ANKS1B, ANO10, ANP32A, ANXA5, AP1S2, AP3M1, APCDD1, APIP, APLF, APOO, APPL1, ARF5, ARFGAP1, ARFGEF1, ARG2, ARGLU1, ARHGAP12, ARHGAP28, ARHGAP32, ARHGAP4, ARHGAP42, ARHGEF10, ARHGEF11, ARHGEF17, ARHGEF3, ARID1A, ARID1B, ARL4C, ARL5A, ARMC10, ARNT2, ARRDC4, ARV1, ASAP1, ASAP3, ASB7, ASH1L, ASMTL, ASPNAT, ASTN1, ASXL1, ATAD2, ATAD2B, ATAD3A, ATG10, ATG12, ATG2B, ATG4B, ATG4D, ATMIN, ATOX1, ATP13A2, ATP5F1C, ATP5PD, ATP6AP2, ATP6V0A2, ATP6V1C2, ATP9A, ATRNL1, ATXN2L, AVEN, AXIN1, B3GALT6, B3GNT4, B4GALNT4, B4GALT6, BAG2, BAHCC1, BAIAP2, BAIAP2L1, BEND7, BICD1, BICD2, BIRC6, BLMH, BLOC1S4, BLTP3A, BMP2, BMP7, BMPR1B, BNC1, BOK, BOLA3, BPTF, BRAF, BRD1, BRD10, BRD2, BRD3, BRI3BP, BRPF1, BRSK2, BSN, BTBD3, BTBD6, BTG1, BTG2, C14orf119, C14orf132, C17orf58, C1orf21, C21orf91, C2CD2, C2orf15, C2orf72, C3orf70, C3orf80, C8orf34, C8orf88, CABCOCO1, CACNA1D, CAMK1D, CAMK2G, CAMSAP3, CAND1, CAPN15, CAPN7, CAPZB, CARM1, CASKIN1, CASP3, CBARP, CBX2, CBX6, CC2D1B, CCAR2, CCBE1, CCDC102B, CCDC112, CCDC6, CCDC82, CCDC83, CCDC85A, CCDC88C, CCDC92, CCN2, CCNA2, CCNE2, CCNJ, CCSER2, CCT6B, CD24, CD2AP, CD47, CD83, CD99, CDAN1, CDC25B, CDC42BPB, CDCA7, CDH2, CDH24, CDH6, CDHR3, CDIP1, CDK2, CDK5R1, CDKN2AIP, CEBPB, CELF5, CELF6, CENPB, CENPC, CENPV, CEP131, CEP19, CEP290, CGGBP1, CHD1, CHD7, CHGA, CHGB, CHPF, CHRAC1, CHST10, CHST2, CHSY1, CHSY3, CIAPIN1, CINP, CISD1, CLASP2, CLDN6, CLGN, CLOCK, CLPTM1L, CLTB, CMPK1, CMTM4, CNBP, CNIH4, CNN2, CNN3, CNNM2, CNNM3, CNOT2, CNPPD1, CNRIP1, CNTNAP3B, COG6, COL23A1, COL6A1, COL8A2, COLEC12, COLGALT2, COMMD3, COMMD3-BMI1, COQ5, CORO2B, COTL1, COX20, CPSF1, CPSF6, CREM, CRIM1, CRIPT, CRLS1, CRTC3, CSK, CSNK1E, CSNK1G3, CTPS1, CTSC, CTXND1, CUL3, CXorf58, CYB561, CYB5R3, CYC1, CYP27C1, CYP2U1, CYP39A1, CYP4V2, CYTH1, DAGLB, DAO, DAP3, DAZAP1, DBF4, DCAF16, DCHS1, DCUN1D2, DDX18, DDX31, DDX59, DENND10, DENND1A, DENND5A, DENND5B, DENND6B, DEPDC4, DESI1, DFFB, DGCR8, DGKD, DGKE, DHFR, DIDO1, DIP2C, DIS3L, DLGAP1, DLGAP2, DLX2, DMRT1, DMRTA1, DMWD, DNAAF1, DNAH3, DNAH9, DNAJB14, DNAJC21, DNAJC5, DNM3, DOK6, DONSON, DORIP1, DOT1L, DR1, DRC9, DSC2, DSCAM, DSEL, DSTYK, DTNB, DTNBP1, DTWD1, DTYMK, DUSP16, DYNC1LI1, DYNLT2, DYRK1A, E2F3, E2F5, E2F6, EBF4, ECE1, EDEM1, EDF1, EEF2K, EEIG2, EHMT1, EIF2A, EIF2AK2, EIF2AK3, EIF2B2, EIF4E3, EIF4EBP1, EIF4EBP2, EIF4H, ELAPOR2, ELOVL1, ELOVL7, EMC2, ENAH, ENPP1, ENTPD5, ENTPD6, ENTPD7, ENTR1, EP400, EPHA7, EPHB2, EPHX4, EPM2AIP1, EPS15, ERI3, ERICH2, ERO1B, ETNK1, EVC, EXOSC3, EXOSC6, EXT1, EYA2, EZH2, EZR, FA2H, FAAH, FADS3, FAHD1, FAM117B, FAM120A, FAM131B, FAM131C, FAM151B, FAM171A2, FAM222A, FAM227B, FAM241A, FAM53B, FAM91A1, FANCA, FAR1, FASTKD3, FBXL14, FBXL3, FBXL7, FBXO25, FBXO28, FBXO3, FBXO33, FBXO36, FBXO45, FBXO6, FBXW11, FBXW7, FBXW8, FDXR, FECH, FEM1B, FEM1C, FGF18, FGF20, FH, FHDC1, FHIP2A, FIGLA, FIP1L1, FJX1, FKBP1A, FKBP1B, FKBP4, FKBP9, FKRP, FLT4, FLYWCH1, FMR1, FNBP1L, FNIP2, FOXC1, FOXD1, FOXI3, FOXK1, FOXK2, FOXP1, FRMD4B, FRMPD4, FRRS1L, FSD1L, FSTL1, FTCDNL1, FTH1, FZD3, FZD6, GAB2, GABRD, GABRG3, GALNT10, GALNT12, GALNT17, GAN, GAREM1, GARRE1, GAS6, GAS7, GATA5, GCLM, GCSH, GDNF, GDPD5, GEMIN8, GEN1, GET4, GFER, GFI1B, GK5, GLCCI1, GLS, GLTP, GLUD1, GLUL, GMCL1, GMDS, GMEB2, GMFG, GNA12, GNAQ, GNB4, GNPAT, GNPTAB, GOLGA8M, GOLIM4, GOPC, GPHRA, GPLD1, GPR12, GPR155, GPT2, GREB1L, GRSF1, GSAP, GSKIP, GSR, GTF2E2, GXYLT1, GXYLT2, H2AC19, H3-3A, HABP4, HACD2, HAGH, HDAC4, HDAC9, HDDC2, HECTD1, HECTD4, HECW1, HEY1, HGSNAT, HHEX, HIP1, HIPK2, HIVEP2, HIVEP3, HMGN2, HNRNPR, HNRNPU, HOMER1, HOMER3, HOOK1, HOOK3, HP1BP3, HS3ST3A1, HS3ST3B1, HS3ST4, HS6ST3, HSF1, HSPBAP1, HUWE1, HYCC1, ID4, IDI1, IFFO2, IFNAR2, IFT54, IGDCC4, IGF2R, IGFBPL1, IKZF1, IKZF2, IL15, ILDR2, ILK, ILKAP, IMPACT, ING3, INKA1, INO80, INO80D, INPP4A, INPP5A, INPP5F, INTS10, INTU, IPMK, IQSEC3, IRX2, ISM1, ITGA9, ITGAV, ITGB1BP1, ITGB3, ITM2B, ITPK1, ITPKA, ITPRIP, IVNS1ABP, JAK1, JAM3, JKAMP, JMJD1C, JMY, JRKL, KANK2, KAT2B, KAT6A, KATNAL1, KATNAL2, KATNBL1, KBTBD11, KCNA3, KCNF1, KCNH2, KCNJ2, KCNMA1, KCNMB4, KCTD12, KCTD15, KCTD20, KCTD3, KCTD6, KCTD7, KCTD8, KDELR2, KDM1A, KDM1B, KDM4B, KDM7A, KHDRBS3, KHSRP, KIAA0513, KIF13A, KIF1B, KIF1C, KIF2A, KIF3A, KIF5B, KIF7, KIN, KIZ, KLF14, KLF3, KLF6, KLHL2, KLHL25, KLHL29, KLHL32, KLHL36, KLHL5, KLHL9, KMT2C, KPNA1, KPNA4, KRAS, KRIT1, KYAT3, L2HGDH, LACC1, LACTB, LAPTM4A, LARP1B, LARP6, LCA5L, LCOR, LCORL, LDLRAD3, LDLRAD4, LEMD2, LEPROTL1, LGALSL, LGI2, LHFPL4, LHFPL6, LIG3, LIMS1, LIN54, LIN7B, LMNB2, LMO4, LONRF1, LPAR3, LPGAT1, LPIN2, LRATD2, LRCH3, LRFN4, LRIG3, LRP11, LRP2BP, LRP5, LRP8, LRRC28, LRRC4, LRRC42, LRRC57, LRRC58, LRRC8D, LSM14B, LSM5, LSM6, LSR, LSS, LTO1, LYSMD2, LYSMD4, MACIR, MACO1, MAEA, MAEL, MAGEE1, MAGI3, MALT1, MAML1, MAN1A1, MANEAL, MAP2K2, MAP3K10, MAP3K12, MAP3K15, MAP3K21, MAP3K4, MAP3K5, MAP3K9, MAP4K3, MAP6D1, MAP7, MAPK1, MAPK10, MAPK4, MAPK8, MAPK8IP2, MAPKAPK2, MAPKAPK5, MAPT, MARK3, MAST4, MATN2, MAX, MBTD1, MCL1, MCOLN3, MDH1, ME2, MED12L, MED13L, MET, METAP1, METTL23, MFAP2, MFF, MFHAS1, MFSD1, MFSD6, MFSD6L, MGAT4A, MIA3, MICAL1, MICU2, MIER2, MIMS2, MKX, MLLT1, MLLT10, MMD, MMP17, MMP28, MOB3B, MORC2, MORN1, MPC1, MPC2, MPDZ, MPV17L2, MRPL20, MRPL39, MRPL40, MRPS6, MSANTD3, MSH3, MSL1, MSRA, MT1F, MTCH1, MTCL2, MTG2, MTHFD1L, MTM1, MTMR10, MTRR, MTUS1, MVB12B, MXRA7, MYB, MYBL2, MYCL, MYDGF, MYEF2, MYH10, MYH9, MYO1D, MYO5A, MYO5B, MZT2A, NAA10, NAA35, NABP1, NACC1, NAGLU, NANOS1, NAP1L3, NAP1L4, NAPB, NATD1, NBEA, NBPF12, NBPF15, NBPF9, NCBP2, NCOA5, NDST1, NDST3, NDUFS3, NDUFV2, NECAB2, NEDD4, NEDD4L, NEK6, NEMP2, NEO1, NETO2, NEURL1B, NFE2L2, NFE2L3, NFIL3, NFIX, NFKB1, NFYC, NIM1K, NKAIN4, NKX3-1, NLE1, NMRK1, NMT2, NOCT, NOMO2, NOMO3, NPHS2, NPY, NPY1R, NR1D2, NR1H2, NR4A2, NRF1, NRIP1, NRIP3, NSD2, NSD3, NT5C3A, NUDT10, NUDT16, NUDT19, NUP43, NXNL2, NXPE3, OCLN, OGFOD3, OLA1, OLFML2A, OLIG1, OPHN1, OPRD1, OR2I1, ORAI1, OSBPL1A, OTUD1, OTUD4, OTUD7A, OTULIN, OTULINL, OXNAD1, OXR1, P2RY1, PA2G4, PACS1, PACS2, PALM2AKAP2, PANK3, PANX1, PAQR9, PARD3, PARPBP, PASK, PAWR, PAXBP1, PBRM1, PCBD1, PCBD2, PCLO, PCMTD1, PCMTD2, PCNX1, PDE3B, PDF, PDHB, PDIK1L, PDPK1, PDS5A, PDS5B, PDXP, PDZRN4, PEBP4, PET117, PEX5L, PFDN4, PFKL, PFN4, PGAM5, PGM2L1, PGP, PHC2, PHF13, PHF21B, PHLPP1, PHTF2, PI4K2A, PIAS1, PIAS4, PID1, PIGA, PIK3C2A, PIK3C2B, PIN1, PIP5K1C, PKD1, PKD2, PKMYT1, PKP2, PLA2G12A, PLA2G7, PLAG1, PLAGL1, PLCB1, PLCB4, PLD2, PLEKHA1, PLEKHF2, PLEKHG1, PLK2, PLPP6, PLXDC2, PLXNC1, PMS2, PNPLA3, POGK, POLG, POLR1D, POLR3E, POMT2, POPDC1, POPDC3, PORCN, POU4F1, PPFIA1, PPM1H, PPM1L, PPP1R12A, PPP1R14B, PPP1R14C, PPP1R21, PPP2R5E, PPP4R1, PPRC1, PRDM15, PRDX6, PREX1, PRH1, PRKAA2, PRKACA, PRKAR2B, PRKCI, PRKCQ, PRKG2, PRNP, PROK2, PROKR1, PROSER1, PRPF19, PRR4, PRRG4, PRRT2, PRRX2, PRSS12, PRXL2C, PSAT1, PSD4, PSIP1, PSMA5, PSME4, PSMG1, PTPMT1, PTPN12, PTPN13, PTPN21, PTPN3, PTPRE, PTPRO, PTPRS, PTPRZ1, PURG, PUSL1, PVR, PWWP2A, PXMP2, PXN, PYGB, QKI, QRFPR, QSOX1, QSOX2, QTMAN, RAB32, RAB39B, RAB3B, RAB4A, RAB8B, RAB9A, RABEP1, RABGAP1L, RABIF, RAD23B, RAD52, RADIL, RALA, RALGPS2, RAN, RANBP9, RASEF, RASGEF1A, RASGRF2, RASSF8, RAVER2, RB1, RBFA, RBFOX2, RBKS, RBM22, RBM24, RBM33, RBMXL1, RBPMS, RC3H1, RCBTB2, RCL1, RDX, REL, RELA, RELN, REPS1, RERE, RET, REV1, RFFL, RFK, RFXAP, RGS11, RGS6, RGS7, RHBDL3, RHOB, RHOBTB1, RHOT1, RHOU, RIC1, RIOX2, RMC1, RNASET2, RNF144A, RNF146, RNF149, RNF152, RNF157, RNF19B, RNF2, RNF213, RNF214, RNF216, RNF38, RNF6, RNF7, RNH1, ROGDI, RP9, RPAP3, RPL6, RPRD1A, RPS21, RPS6KA1, RRAGA, RRBP1, RRM2, RSAD2, RSPO3, RTKN2, RTL6, RUNX1T1, RWDD1, RXYLT1, RYBP, RYK, RYR2, SACK1F, SAMD4B, SANBR, SAV1, SBF1, SBF2, SBK1, SCAI, SCAPER, SCARF2, SCLY, SCTR, SDHA, SDHAF2, SDK1, SEC22C, SEMA5A, SEMA6C, SENP5, SERGEF, SETD2, SFMBT1, SFT2D1, SFXN2, SGMS1, SGPP1, SH3BGR, SH3BGRL2, SH3D19, SH3GL2, SHISA6, SHISA9, SHISAL2B, SIAH2, SIK3, SIMC1, SIRPA, SIRT1, SIRT5, SKI, SLC10A3, SLC10A4, SLC12A8, SLC15A4, SLC16A10, SLC16A7, SLC20A1, SLC22A23, SLC25A27, SLC25A33, SLC25A4, SLC26A5, SLC2A6, SLC35E2B, SLC35F1, SLC35F3, SLC35H1, SLC44A2, SLC49A4, SLC4A3, SLC4A7, SLC5A3, SLC6A2, SLC7A1, SLC7A2, SLC9A2, SLC9A6, SLCO4A1, SLIT3, SLITRK2, SMAD2, SMAD7, SMAD9, SMAP1, SMARCC2, SMCHD1, SMCO4, SMG7, SMIM15, SMIM19, SMKR1, SMURF2, SMYD2, SNAI1, SNCB, SNX14, SNX17, SNX21, SNX25, SNX27, SNX30, SNX5, SOCS6, SOCS7, SORCS1, SORL1, SORT1, SOS2, SOWAHA, SOWAHB, SPATA1, SPATA2L, SPATA6, SPEN, SPIN1, SPINDOC, SPIRE1, SPOPL, SPPL3, SPTAN1, SPTLC2, SQLE, SRCAP, SRD5A1, SRGAP1, SRPK1, SSX2IP, ST3GAL4, ST8SIA2, STAG1, STAG2, STARD3NL, STK26, STK32C, STKLD1, STMP1, STON2, STRBP, STRN, STRN3, STT3B, STUM, STX11, STXBP6, SUDS3, SUGT1, SULT4A1, SUMF2, SUPT3H, SURF4, SUSD1, SUSD6, SUV39H2, SUZ12, SWT1, SYDE2, SYT7, TAC1, TAF5L, TAL1, TANC1, TAS2R14, TBC1D10A, TBC1D10B, TBC1D20, TBC1D2B, TBC1D4, TBC1D8, TBX20, TCERG1L, TCF12, TCF15, TCF19, TCF3, TCFL5, TDRP, TEAD1, TELO2, TENT4A, TENT5C, TESK1, TET1, TET3, TFAP2C, TFCP2L1, TFDP1, TGFBR2, TGS1, THAP11, THAP12, THAP9, THRB, THSD7A, TIMP2, TJP1, TLCD4, TLCD4-RWDD3, TLCD5, TM2D2, TM6SF1, TM9SF3, TMBIM6, TMCC1, TMCC2, TMED2, TMED7-TICAM2, TMEFF1, TMEM11, TMEM120A, TMEM132C, TMEM132D, TMEM134, TMEM151A, TMEM158, TMEM170B, TMEM198, TMEM203, TMEM215, TMEM229A, TMEM245, TMEM248, TMEM25, TMEM266, TMEM267, TMEM38B, TMTC3, TMTC4, TMUB1, TNKS2, TNPO1, TNRC6A, TNRC6B, TOLLIP, TOPBP1, TOX4, TP53BP2, TP53RK, TPP2, TRAF5, TRAM2, TRAPPC10, TRAPPC11, TRIB2, TRIM24, TRIM33, TRIM68, TRIO, TRMT1, TRMT1L, TRPC1, TRPC3, TRPM7, TSC1, TSPAN2, TSPAN33, TSPAN5, TSSK3, TTC13, TTC3, TTC9, TTF2, TTLL12, TTLL7, TTPA, TUB, TUBA1C, TUBB2A, TUBG1, TUG1, TULP4, TXNDC5, TXNL4A, TXNRD3, TYMS, U2SURP, UACA, UAP1L1, UBA2, UBA3, UBA6, UBAC1, UBAC2, UBALD2, UBE2D3, UBE2E1, UBE2F, UBE2G1, UBE2O, UBE2Q2, UBE3C, UBN1, UCK1, UFD1, UGCG, UGT8, ULK1, UNC5A, UNC5D, UPF1, URGCP-MRPS24, USP12, USP13, USP14, USP25, USP38, USP42, USP46, USP53, USP6NL, VAMP3, VAV3, VGLL3, VIPR2, VKORC1L1, VOPP1, VPS13A, VPS13D, VPS37A, VPS37C, VPS37D, VSTM2A, VWA8, WAC, WAPL, WASL, WDCP, WDFY1, WDFY3, WDR1, WDR20, WDR25, WDR43, WDR48, WDR53, WDR91, WDSUB1, WHAMM, WHRN, WIPF1, WIPF3, WIPI1, WIPI2, WRAP73, WWC1, WWP1, XKR5, XPNPEP3, XPO7, YAF2, YES1, YPEL1, YPEL2, YWHAG, YWHAQ, YY1AP1, ZAR1, ZBED4, ZBTB12, ZBTB2, ZBTB26, ZC3H12C, ZC3HAV1L, ZCCHC14, ZCCHC2, ZDBF2, ZDHHC18, ZDHHC2, ZDHHC20, ZDHHC23, ZDHHC6, ZFAND5, ZFP62, ZFTA, ZFYVE16, ZFYVE21, ZHX1-C8orf76, ZNF195, ZNF296, ZNF302, ZNF316, ZNF317, ZNF354A, ZNF354B, ZNF362, ZNF367, ZNF397, ZNF398, ZNF488, ZNF536, ZNF555, ZNF592, ZNF618, ZNF623, ZNF624, ZNF639, ZNF706, ZNF746, ZNF77, ZNF773, ZNF775, ZNF783, ZNF804B, ZNF84, ZNF862, ZNF891, ZNRF3, ZSCAN5A, ZXDC, ZYX, ZZEF1
Column: 41467_2020_15271_MOESM13_ESM.xlsx-hyper3-Supplementary_Data_12_Hypermethylated_CpG_island-containing_promoters_in_MShef4_subclones
Caption: subclone J1 compared to parental clone B8. Source data are provided in Supplementary Data 9–**12**  Supplementary Data 12

Genes (331): ABCC10, ABCC11, ABCC6, ABHD4, ACR, ACVR2A, ADAM19, ADCY10, ADGRF5, ADGRG1, AGA, AGBL3, AGO4, AGRN, ALG8, ALOX15B, ANKRD20A1, ANKRD30B, ARFGAP1, ARL13B, ARL14EPL, ASB5, ASXL2, ATF6B, AVPI1, AXL, BAALC, BATF3, BCL7A, BRAF, BRF2, BRI3, BRWD3, BTN2A1, C1QL2, CA1, CA10, CABP1, CACNA2D3, CACNB2, CALY, CAPN8, CASK, CASP14, CBX2, CCDC120, CCDC179, CCDC93, CCL13, CCR6, CD14, CD177, CD200, CD28, CDC50B, CDKN2A, CDR2, CDV3, CEACAM5, CFAP298, CHAF1A, CHP2, CLDND1, CLINT1, CLN5, CLTB, CNBD2, COL6A6, CPED1, CPLX3, CPPED1, CRBN, CRHBP, CRISPLD2, CRP, CSNK1A1L, CT45A5, CTNNA2, CYP27C1, CYP2W1, CYREN, DDIT4L, DEF8, DGCR8, DIXDC1, DNAJB4, DNASE1L1, DNPH1, DUSP8, DYNC2I1, EEF2, EIF2AK3, EIF4A2, ELAVL4, ELF4, ERAL1, ERCC2, ERGIC3, ESYT3, ETFA, F11R, F12, FAM111B, FAM114A1, FAM13B, FAM153A, FAM184B, FAM185A, FAM234A, FAM90A1, FANCF, FANCM, FASTKD1, FNBP1L, FOXQ1, FPGS, FUBP3, GALNT3, GBP5, GCFC2, GCHFR, GDNF, GJD3, GPR157, GRM2, GUCY2C, GUSB, GYPA, HERC3, HEYL, HNF1B, HOXA10, HRH1, HTRA1, ITGA7, JPT1, KCNB2, KCNE1, KCNH7, KDM4B, KIAA2013, KLF7, KMT2A, KRT34, KRT37, KRT6C, KRT74, KRTAP16-1, KRTAP9-1, LECT2, LILRA2, LMF2, LPAR4, LPCAT1, LRBA, LRRC4C, LRRD1, LTF, MANEAL, MAP1LC3B, MAP3K13, MAP3K5, MAP6, MAPK6, MBNL1, MCAM, MCC, MCEMP1, MCF2, MCM8, MCTP2, MEFV, MEGF10, MFSD1, MORC2, MPI, MRPL4, MS4A6A, MS4A6E, MSTN, MT1G, MTNAP1, MYOCD, NAA10, NAGLU, NALF1, NCR3, NEIL3, NELFB, NOX5, NPAS1, NRXN3, NT5DC3, NUDT12, OCA2, OPCML, OR11H6, OR13F1, OR1G1, OR2AP1, OR2T1, OR4Q3, OR5L2, OR6S1, OR8S1, PAGE3, PARP9, PCIF1, PDE3A, PDE7A, PDGFA, PGF, PHEX, PI4K2A, PID1, PIGZ, PJA2, PLCB2, PLET1, PLVAP, PMFBP1, POM121L2, POTEH, POTEJ, POTEM, POU6F2, PPIA, PPP1R8, PPWD1, PRG4, PRKAG3, PRM1, PRMT9, PRORP, PRSS12, PRSS57, PSG5, PSTK, PSTPIP1, RAB11FIP4, RAB32, RACGAP1, RAP1GDS1, RBM5, RNASE11, RNF146, RP2, RPL17-C18orf32, RPP25L, RRP12, RTL6, S100A2, SAMD5, SAT1, SAYSD1, SCAMP4, SDK2, SERPINB11, SFN, SHC3, SIGLEC6, SIRPG, SLC16A7, SLC35A2, SLC35A4, SLC6A3, SLC9A3, SLC9B2, SLCO1B3, SLFN12L, SMG6, SNX12, SPAG9, SPATA19, SPATA32, SPECC1L, SPINK5, SPNS3, SPOCD1, STRC, SYMPK, TADA1, TAS2R43, TBC1D3H, TBCA, TELO2, TFE3, TFG, TGS1, TIA1, TLE3, TMEM150B, TMEM259, TMEM35A, TMEM51, TMEM67, TMSB10, TMSB4X, TNFRSF13C, TNFRSF21, TNIP1, TOMM20L, TRANK1, TRIM25, TSR2, TTC5, TTLL11, TYR, UBA2, UCK1, UGT3A2, VRK2, VSIR, WARS1, WIPF1, YPEL2, ZC3H7A, ZC3HC1, ZFHX3, ZNF14, ZNF229, ZNF385D, ZNF419, ZNF429, ZNF43, ZNF585B, ZNF644, ZNF676, ZNF772, ZSCAN1, ZSWIM4
Column: 41467_2020_15271_MOESM2_ESM.xlsx-upstream-Gene
Caption: The rate of somatic substitution mutation in each cohort of MShef4 and MShef**1**  Supplementary Data 1

Genes (21): ACAT2, ADIPOR1, BTN2A1, CCDC33, CCNA1, CNN1, DCLRE1B, DHFR2, EGLN1, HOPX, IVL, KCNIP1, LRRN2, PTGS1, PYCR2, RHOH, SCARA5, SLC36A3, TSC2, UQCRC2, ZNF276
Column: 41467_2020_15271_MOESM2_ESM.xlsx-5_UTR-Gene
Caption: The rate of somatic substitution mutation in each cohort of MShef4 and MShef**1**  Supplementary Data 1

Genes (89): ADAMTS20, AHNAK2, ANKRD30B, ANKUB1, ARSI, BBS10, BCL9, CALHM6, CCDC88C, CCT8, CDH11, CHD5, CLDN23, CLSTN2, CNNM2, CWC25, CYP4A11, DEFB118, DHX34, DNAH3, DNAI4, ELAPOR1, ETFDH, FAT4, FBN3, FIGNL1, GABRG3, GALNT12, GIGYF2, GLB1, GNL2, GPR155, GPR27, H4C6, HADHB, HEMGN, HOXA7, JAKMIP3, KRT25, LPAR3, LRRC8E, MED31, MKI67, MUC16, MUC5AC, NAXE, NDOR1, NLRC5, NNMT, NRXN1, NUP210L, OAF, ODAD3, OR2F1, OR51B2, PCDHB5, PCLO, PDGFA, PDSS1, PEPD, PGAP4, POLG2, PRRT4, PSG3, RMDN2, RPAP1, SFSWAP, SH2D3A, SH3TC2, SLC35B2, SNCAIP, SPEG, ST14, SYT6, TARBP1, TCIM, TONSL, TRIM71, TTN, TULP3, VAC14, ZFHX2, ZMAT1, ZNF117, ZNF285, ZNF554, ZNF658, ZNF729, ZNF816
Column: 41467_2020_15271_MOESM2_ESM.xlsx-missense-Gene
Caption: The rate of somatic substitution mutation in each cohort of MShef4 and MShef**1**  Supplementary Data 1

Genes (42): AADAC, AHNAK, AMTN, ANKRD30A, ANKRD30B, APOBEC3F, ARHGAP33, CAD, CHST5, DCHS2, ETNK2, FHIP2A, GALE, GIMAP5, GPR78, IGF2R, LETM1, LIPG, MYO18B, NAV2, NEU2, NRP2, OR2M7, PEG3, PLEC, PRDM14, PREPL, PTPN21, SORBS2, SPON2, SRGAP3, TIGD5, TMC5, TSLIG3B, TUBA1C, VPS13C, ZMAT1, ZNF319, ZNF343, ZNF568, ZNF577, ZNF646
Column: 41467_2020_15271_MOESM2_ESM.xlsx-silent-Gene
Caption: The rate of somatic substitution mutation in each cohort of MShef4 and MShef**1**  Supplementary Data 1

Genes (7): DNAJC6, GIMAP8, KDM6A, LRRC4B, PSMG1, REV1, SNX27
Column: 41467_2020_15271_MOESM2_ESM.xlsx-nonsense-Gene
Caption: The rate of somatic substitution mutation in each cohort of MShef4 and MShef**1**  Supplementary Data 1

Paper: PMC7089967 (part 1 of 6)
